Gene lists read by software from the paper's tables and supplementary files (Rummagene). Names were converted to human gene symbols, whatever the organism studied; row order is not kept.

Genes (275): MBOAT2 SLC29A1 PEDS1-UBE2V1 RCOR2 RAB11A C12orf57 REEP3 ARK2N MGST3 MRPL39 ENPP3 TPD52 RAB21 EPB41L4B PTGR3 HSPA9 ADIPOR2 OLFML3 DDX18 ITGAV C6orf89 C1orf35 CNTRL CHRNE UBL4A CTDSP1 C6orf58 WHAMM TIMP3 SCIN EIF2S3B NEK9 ME3 GSTA1 ACSM3 AFP IGFBP2 SYNE2 FNIP2 TAF7 UBE2T MT-CO2 DENND2D POP5 MT-ND6 CRYBG1 MED29 BACE2 SETD4 AIG1 CAPN1 GPD1L ZNRD2 RBP1 HECTD1 MT-CYB SDR16C5 MCUR1 DIAPH1 RESF1 BCAP29 TMPRSS4 CDT1 RPL36A-HNRNPH2 SFXN1 ABI1 TENT5A AMBP EVC KRT7 KLHL12 CERT1 CHCHD10 DPP4 FGG IFNGR2 NRBP1 SNX31 MMP23B H1-0 LMAN1 CHP1 H2AC20 AP1M2 PPP3CA TAX1BP1 SUB1 RNASEK CDKL3 CASK JMJD8 MTRFR ATP1B1 PBX2 LYPD6 AHSP ADRM1 MT-ND4 PSTPIP2 TAF13 CPPED1 C2orf76 TBX3 TTC39A HEMK1 UBE2B CDO1 BCL2L2-PABPN1 LRP2 FKBP15 EIF4G1 GNAS TRIM63 NME1-NME2 FUCA2 EMP1 MYG1 ENOSF1 FAM133B HBM NMRK2 OPTN ADAM28 TSACC UBC MT-ND3 SNX5 HTATIP2 SUN1 SLC4A1AP PCID2 HMGN3 CWH43 OIP5 MT-ND4L ALOX15B MT-CO3 DNTTIP1 CHMP2A NQO2 C11orf58 H1-3 OSGIN2 PLS1 MDH1 CHPT1 AMOTL2 ZC3H13 MTIF3 TUBB TTR RAB11FIP3 NCOA3 ECI2 SMPD2 LIPA ERICH2 ACOX1 ZDHHC13 TAPT1 PNISR AFTPH ZNF207 C1orf50 IFTAP MRPS18B BEX4 HYI PTMA ENDOG VGLL1 HOXA10 SDCBP NFAT5 CD53 XPOT MAP3K2 CTBS TFAM HERC1 CA12 ITGA2 OXSM PIERCE1 C11orf71 BDH1 AQP8 C3orf38 SPPL3 ATP8A1 CNOT1 HIPK3 BLTP1 CBX3 DNAJB6 ATP5F1B MPZL2 C9orf78 SH3GL2 S100A5 MALSU1 ODAD3 RAB1B MRPL32 ELF5 RMP24 TPR SLC25A15 NF1 FAM3C SLC50A1 DDI2 CAPG RNF170 ECRG4 NAPRT AKR1D1 UQCC2 LBHD1 MKRN2OS ATP5PO CTTN GSTA4 ECSIT TLK1 MRPL14 PANK3 RNF215 HCCS KMT2B SPAG1 NDUFB2 NDUFA12 SERPINA1 CDK3 VPS8 MT-ATP6 TNIK PTPN13 MT-ATP8 MT-ND2 FSAF1 CEP290 ACADSB UPK2 TMA16 UBXN6 GCA MBNL1 UPK3A VPS51 UBE2J1 TIMP1 TMEM69 DYNLT1 MPP1 ATP5MC2 MIB1 TEX9 IL4I1 DNAJB4 SHLD2 MFSD6 SOS1 RBMX ALCAM COA7 ESM1 HNRNPA2B1 PIK3R1 SZT2 AUH ZMYND10 TSPAN31 MLF1
Column: 41598_2025_29895_MOESM1_ESM.xlsx-unc1_degs_species-gene

Paper: PMC12748966
